Paper: PMC8944274
Source: Rummagene, which extracts columns of genes from supplementary tables. Genes are given as human symbols even where the study used another organism, and not in the table's order.

Column: pnas.2122708119.sd02.xlsx-Sheet1-Unnamed_1
Genes (194): ACOX3, ACTR6, ACY1, AIMP2, AKAP7, ALDH6A1, ALKBH3, AP1M1, ARFGEF2, ARHGAP27, ARHGEF39, ARL2BP, ATG13, AUNIP, AVIL, B4GALT2, BAMBI, BEX2, CADM4, CALM2, CAMKV, CCNDBP1, CD47, CDCA8, CENPA, CEP164, CEP290, CEP78, CFAP298, CLASRP, CRY1, CSTF2, CUEDC1, DAPP1, DCLRE1A, DCPH1, DCTN6, DDAH2, DHRS1, DIDO1, DLG3, DNAJC17, DONSON, DPH7, DPYS, DUSP11, EMSY, ENOSF1, ENTR1, EPHX3, ERI3, ETFRF1, EXOSC2, FBXL15, FBXO5, FBXO6, FBXW4, GEMIN8, GID4, GLT8D1, GMDS, GNPNAT1, GSS, HADHB, HAUS1, HELB, HMGN5, HNRNPA1, HOXB7, HSPH1, IGFBP6, IL6R, IMPA1, INPP4A, IP6K1, IRGQ, JDP2, KANSL1, KCTD15, KLHDC4, KRT14, LACTB2, LAGE3, LCMT1, LDLR, LMTK3, LRATD2, MAP2K4, MAPK9, MBNL2, MBTPS2, MEAF6, MED11, MED13, METRNL, MICAL1, MICALL1, MIMS2, MIS12, MOSPD2, MTBP, MYNN, NCOA3, NFYB, NOC4L, NOL3, NSMF, NUBP1, NUDT13, NUDT19, NUDT3, NUMB, OGFOD1, PACRGL, PCK2, PCSK5, PDRG1, PDSS2, PHF13, PHF23, PHTF2, PIGL, PINX1, PKNOX1, PLBD1, PLCB4, PM20D1, PNPLA8, POLL, POMK, PPIL4, PSEN2, PSMD3, PSMF1, PTGR2, PYCR2, PYGO1, RAB11B, RANBP6, RHBDF1, RHOBTB3, RIC8B, RNF216, RRAGB, SAMD4B, SAYSD1, SCAF1, SECISBP2L, SELENOT, SHPK, SLC25A13, SLC35H1, SLC7A6, SLU7, SMARCD2, SMTN, SNX9, SPP1, SRPK2, ST6GALNAC2, STT3B, SUPT6H, SUZ12, TAGLN2, TANC1, TBC1D14, TBL1XR1, TCIRG1, TDRD3, TGS1, THAP12, THAP7, TIMMDC1, TIPARP, TMEM177, TMEM39A, TMEM54, TMEM98, TPD52L2, TPP1, TSLIG3B, UACA, UBAP2L, UBE2V2, UTP20, VPS41, WASF3, ZBTB21, ZC3H11A, ZDHHC7, ZGRF1, ZMIZ2, ZNF24, ZNF575

Column: pnas.2122708119.sd04.xlsx-Sheet1-Gene
Genes (97): ACTA2, ADAMTS19, ADAMTSL1, ADRA2C, AGTR2, ALDH1A2, ASIC2, BNC2, C1QTNF6, CACNA1C, CEMIP, CHRDL2, CNN1, COL12A1, COL4A6, CTSK, CTXN1, CYP24A1, DCX, DLX5, DPP6, EMX2, ESR1, FAP, FBXL22, FLNA, FREM1, FRMD7, GAS1, GPR161, HMCN2, HOXA10, HOXA11, HOXD10, HOXD11, HOXD4, HOXD9, HTR2B, IHH, IL17C, ITGA11, KCNAB3, KCNG1, KCNMA1, KCNMB1, KLHL13, LEFTY2, LIMS3, LINGO2, MAMDC2, MCHR1, MEIS3, MEX3A, MFAP5, MMP10, MMP11, MMP26, MOXD1, MRGPRF, OSR2, P3H3, PAEP, PDLIM7, PGR, PMEL, PTGER3, PTGIS, PTPRR, RAMP1, RAP2C, RERG, RSPO1, RSPO3, RXFP1, SCGB1D4, SERTM1, SERTM2, SFRP4, SHISAL1, SNCAIP, SPON2, SSC5D, SYTL4, TAGLN, TCF23, TEX15, TGFB1I1, TIPE3, TMEM158, TMEM200A, TMEM200B, TRPC4, TSPAN2, WNT5A, WT1, ZCCHC12, ZYX

Column: pnas.2122708119.sd04.xlsx-Sheet1-Ensembl
Genes (98): ACTA2, ADAMTS19, ADAMTSL1, ADRA2C, AGTR2, ALDH1A2, ASIC2, BNC2, C1QTNF6, CACNA1C, CEMIP, CHRDL2, CNN1, COL12A1, COL4A6, CTSK, CTXN1, CYP24A1, DCX, DLX5, DPP6, EMX2, ESR1, FAP, FBXL22, FLNA, FREM1, FRMD7, GAS1, GPR161, HMCN2, HOXA10, HOXA11, HOXD10, HOXD11, HOXD4, HOXD9, HTR2B, IHH, IL17C, ITGA11, KCNAB3, KCNG1, KCNMA1, KCNMB1, KLHL13, LEFTY2, LIMS3, LINGO2, LOC128092246, MAMDC2, MCHR1, MEIS3, MEX3A, MFAP5, MMP10, MMP11, MMP26, MOXD1, MRGPRF, OSR2, P3H3, PAEP, PDLIM7, PGR, PMEL, PTGER3, PTGIS, PTPRR, RAMP1, RAP2C, RERG, RSPO1, RSPO3, RXFP1, SCGB1D4, SERTM1, SERTM2, SFRP4, SHISAL1, SNCAIP, SPON2, SSC5D, SYTL4, TAGLN, TCF23, TEX15, TGFB1I1, TIPE3, TMEM158, TMEM200A, TMEM200B, TRPC4, TSPAN2, WNT5A, WT1, ZCCHC12, ZYX

Column: pnas.2122708119.sd01.xlsx-Sheet1-Unnamed_1
Genes (152): ABI1, ACTR6, AGTPBP1, ANAPC5, ANAPC7, ANKRD50, ARHGAP12, ARHGEF2, ARL14EPL, ASB6, ASCC2, AUNIP, AXIN2, B4GALT6, BCAT2, BICRAL, BIRC2, BRIP1, CAMK1, CBFB, CDH2, CEP63, CFAP20, CFAP90, CLEC16A, CLGN, CMAS, COPS3, CPT2, CRTC2, CTNNBL1, DBP, DHRS1, DICER1, DNAJC17, DSN1, DXO, DYNC2I2, EIPR1, ENDOU, ENOPH1, FAABTP, FAAP24, FAHD1, FAM111B, FBXO6, FKBP11, FKBP1B, GEMIN6, GFM1, GFPT2, GMPR, GPX3, HDHD2, HIVEP1, HMGCL, HSD17B7, ID3, IKBKB, IKZF5, INA, IP6K1, IRAK4, JAK2, JARID2, KIF3C, LDLRAP1, LIMA1, LIMD2, LIN28A, LRBA, LRRC28, LSM14B, MAPK15, MCCC1, MCRIP2, METTL27, MINAR1, MLLT1, MRM2, MTO1, MYBPC2, MYD88, NADK, NCBP3, NEURL2, NFS1, NHSL1, NME4, NPPB, NR2C1, NRBP1, NSD2, NUDT15, NUMBL, NUP133, NUP58, NXT2, OGT, PAPOLG, PARP11, PARP6, PEMT, PFKP, PHF6, PLCD1, PM20D1, POGK, POLI, POLR3C, PPARD, PRDM2, PRSS16, PRUNE2, PYGO1, RAB3GAP2, RAP1GAP, REV3L, REXO4, RIT1, SCML4, SH2B3, SLC10A1, SLC33A2, SLC48A1, SLC4A5, SMAD4, SORL1, SP1, SPAG9, TBC1D19, TGFBR1, THAP12, THAP6, TMEM131L, TMEM145, TMEM45A, TMEM80, TONSL, TOR2A, TTC5, TTK, USPL1, WASHC5, WEE1, WSB1, YTHDC2, ZBTB10, ZIC2, ZNF143, ZNF410, ZNF622

Column: pnas.2122708119.sd03.xlsx-Sheet1-Unnamed_1
Genes (142): ACOX3, ACTR6, ADAMTS1, AKAP7, AMMECR1L, ANKLE2, ANKRD10, AP1M1, ARFGEF2, ARHGAP27, ARK2N, ATP11B, ATP13A5, BAZ1B, BBS12, BCAT2, CBFB, CD47, CDADC1, CDC34, CDCA8, CDPF1, CENPA, CENPK, CEP162, CEP290, CEP63, CLDN10, CLDN12, CLEC16A, CLK1, CRLS1, CTU1, CUL5, CUL9, DCAF6, DHRS3, DONSON, DSN1, DUSP11, DVL2, EPHX3, FAABTP, FADS1, GCLM, GEMIN8, GINS4, GJA1, GSS, GTPBP3, HADHB, HIP1, HMGCL, HMGN5, HSPH1, ID3, INPP4A, ITPR2, KAT6A, KDF1, KIF3C, LAGE3, LARP1B, LDLR, LIN28A, LSM14B, MAGT1, MAP3K20, MARCHF3, MBNL2, MDFI, MED11, MED13L, METRNL, MGAT2, MIMS2, MINAR1, MIS12, MOB3A, MTO1, MUS81, MYD88, MYL7, MYNN, NAXD, NCOA3, NHSL1, NOVA1, NRDC, NUDT13, NUDT19, NXT2, PDE4D, PDK1, PLK2, PM20D1, POLL, POLQ, PPIL2, PPIL4, PPP1R10, PSEN2, PYCR2, RCOR1, RHBDF1, RMND1, RNFT2, SHPK, SLC35A1, SLC39A3, SLC5A11, SP1, SREBF1, STRADB, SUZ12, SVIL, SWT1, TBC1D13, TBC1D14, TCIRG1, TFDP1, THAP7, TIMMDC1, TMEM145, TMEM161A, TMEM45A, TNIP2, TOPBP1, TPD52L2, TPP1, TUBA3E, TYW1, USPL1, UTP20, UTP25, VCPKMT, VPS11, YBX1, ZC3H11A, ZNF410, ZNF518A, ZNF532
